Paper: PMC10635829
Gene lists read by software from the paper's tables and supplementary files (Rummagene). Names were converted to human gene symbols, whatever the organism studied; row order is not kept.

Column: 41587_2023_1683_MOESM3_ESM.xlsx-SupTable_S4-Motif
Caption: bodies the distribution of DCM sites is distinctly different from CpG sites (Supplementary Figs. **1**)  Supplementary Tables 1–6
Genes (377): GATA3, ELK3, SP1, GRHL2, FIGLA, SOX13, POU6F1, ZNF354C, RORC, HNF1A, TBX20, POU2F1, EVX1, MAFK, SRY, MIXL1, NFYB, CEBPE, MAX, HIF1A, MYCN, NR3C2, ZIC1, SPIB, TBXT, MEOX1, MTF1, NFIA, FOXA1, TEF, GATA5, UNCX, CEBPG, TGIF2, LHX6, OLIG3, CUX2, HOXC12, HNF4A, ESR1, RELB, GLIS1, CDX1, TBX4, GLIS2, PROP1, NRL, FOXH1, JUNB, MXI1, STAT3, VAX1, ESRRB, MNX1, ZBTB7A, BACH2, FOXL1, KLF14, TBX21, RFX4, FOXK1, FOSL2, CREB3, NFIX, PRDM1, EGR4, ONECUT1, FOXO3, HES5, OTX1, DBP, RELA, IRF5, MYBL1, TBX19, FOXC1, NR4A1, SIX2, HOXA10, TP63, BATF3, SP2, FOSL1, HESX1, HMBOX1, PKNOX2, ASCL1, OLIG1, YY2, TFAP2C, TP53, POU4F2, ZBTB33, NR1H4, THAP1, GLIS3, PAX4, RFX3, MYF6, VAX2, ALX3, IRF1, ETV1, ZBTB18, TFAP2A, RXRG, MGA, NHLH1, CEBPB, RAX, E2F6, CREB1, BARX1, INSM1, EGR1, RUNX3, ZNF384, TEAD2, E2F8, POU6F2, MITF, MYB, POU4F3, BHLHE23, MEIS3, TCF3, SP4, MAFG, SCRT1, LMX1A, RFX5, TFEC, FLI1, PRRX1, FOXK2, ESRRA, NEUROD1, BCL6B, IRF9, OLIG2, FOXB1, NFE2L2, ELF1, PBX3, JUN, PHOX2A, NR2C2, GSC2, KLF13, DUX4, OTX2, LHX9, TWIST1, HOXC13, MEOX2, PROX1, REST, ZNF282, MEF2C, YY1, NR2F1, CEBPD, TCF4, REL, BHLHE22, HINFP, HSF4, RFX2, ZNF410, NFATC3, TCF7L2, MSX1, NFIC, ETV2, SCRT2, USF1, GMEB2, GLI2, ZNF24, HEY1, MAFF, ESX1, NR4A2, HNF1B, POU3F2, E2F1, IRF7, MSX2, SREBF1, ZIC4, GBX1, ELK1, POU3F3, ZBTB7B, ETV4, EGR3, ONECUT3, TFEB, ONECUT2, SOX21, PAX5, TCF7L1, RUNX1, RARA, SOX8, NKX6-1, XBP1, STAT1, KLF9, MEF2D, GRHL1, MNT, TFE3, IRF4, NKX2-3, BSX, NEUROG2, RORB, VDR, TBR1, EMX2, NOTO, TFAP2B, CLOCK, SREBF2, SP8, ID4, E2F3, PDX1, PBX2, E2F2, FOXC2, SP3, RBPJ, FEV, ELF4, POU2F2, DLX6, NR2F2, LBX2, PLAG1, HOXD12, ELK4, HOXD11, CENPB, EBF1, MLXIPL, ELF3, HOXA2, HOXC11, PAX1, SNAI2, SOX15, PKNOX1, CUX1, EOMES, NKX2-8, PBX1, HES7, MEIS1, MYBL2, POU3F1, VSX1, CDX2, EHF, RUNX2, GSC, AR, ETV3, PAX3, ATF7, NR3C1, MEF2A, POU4F1, GSX1, HLF, ZIC3, HOXA5, E2F4, ZNF740, FOS, LHX2, TGIF1, NFIL3, RREB1, NEUROD2, LBX1, HSF1, TFDP1, MYC, EVX2, TEAD4, DMRT3, MSC, FOXD1, NFKB1, POU1F1, TFAP4, GATA2, SOX4, FOXP1, KLF5, FOXP2, CREB3L1, POU3F4, ZEB1, RXRB, HOXC10, EN1, EMX1, GCM2, IRF2, NKX3-1, PAX9, ERG, KLF16, TEAD3, NKX6-2, CTCFL, BHLHE41, IRF3, HOXB3, MLX, FOXG1, HOXA13, SMAD3, HOXB2, BARHL2, ISL2, PAX7, ESR2, NFKB2, HEY2, HOXB13, MEIS2, MEF2B, CEBPA, E2F7, SRF, TBX2, LMX1B, ISX, NRF1, FOXI1, VSX2, SPIC, ETV5, ZBTB7C, TBX15, NFE2, SOX10, IRF8, ZNF143, KLF4, ETS1, SIX1, SPI1, HIC2, ERF, TBX1, SOX9, GCM1, ETV6, CTCF, POU5F1B, BHLHE40, RORA, TEAD1, HOXD13, NKX3-2, HNF4G, TP73, TFCP2, EN2, ATF4, GABPA, TBX5
